Source: Rummagene, which extracts columns of genes from supplementary tables. Genes are given as human symbols even where the study used another organism, and not in the table's order.

Genes (62): ACADVL, ACAP1, AIPL1, ALOX12, ALOX12B, ALOX15B, ALOXE3, ASGR1, ASGR2, ATP1B2, BACC1, BCL6B, C17orf100, CD68, CHD3, CHRNB1, CLDN7, CLEC10A, CNTROB, CTDNEP1, CYB5D1, DLG4, DNAH2, DVL2, EFNB3, EIF4A1, ELP5, FBXO39, GPS2, GUCY2D, KCNAB3, KCTD11, KDM6B, KIAA0753, MPDU1, NAA38, NEURL4, NLGN2, PHF23, PITPNM3, PLSCR3, POLR2A, RNASEK, SAT2, SHBG, SLC16A11, SLC16A13, SLC2A4, SLC35G6, SPEM2, TEKT1, TMEM256, TMEM88, TNFSF12, TNFSF13, TNK1, TP53, TXNDC17, WRAP53, WSCD1, XAF1, ZBTB4
Column: aba3231_Table_S1.xlsx-Table_S1-Unnamed_7; aba3231_Table_S1.xlsx-Table_S1-Unnamed_9
Caption: aba3231_Table_S1.xlsx

Genes (61): ACADVL, ACAP1, AIPL1, ALOX12, ALOX12B, ALOX15B, ALOXE3, ASGR1, ASGR2, ATP1B2, BACC1, BCL6B, C17orf100, CD68, CHD3, CHRNB1, CLDN7, CLEC10A, CNTROB, CTDNEP1, CYB5D1, DLG4, DNAH2, DVL2, EFNB3, EIF4A1, ELP5, FBXO39, GPS2, GUCY2D, KCNAB3, KCTD11, KDM6B, KIAA0753, MPDU1, NAA38, NEURL4, NLGN2, PHF23, PITPNM3, PLSCR3, POLR2A, RNASEK, SAT2, SHBG, SLC16A11, SLC16A13, SLC2A4, SPEM2, TEKT1, TMEM256, TMEM88, TNFSF12, TNFSF13, TNK1, TP53, TXNDC17, WRAP53, WSCD1, XAF1, ZBTB4
Column: aba3231_Table_S1.xlsx-Table_S1-Unnamed_16
Caption: aba3231_Table_S1.xlsx

Genes (191): ABAT, ABCC5, ABHD4, ACVR1B, ADA, AEN, AK1, ALOX15B, ANKRA2, APAF1, APP, ATF3, BAIAP2, BAK1, BAX, BLCAP, BMP2, BTG1, BTG2, CASP1, CCND2, CCND3, CCNG1, CCNK, CCP110, CD81, CD82, CDH13, CDK5R1, CDKN1A, CDKN2A, CDKN2AIP, CDKN2B, CEBPA, CGRRF1, CLCA2, CSRNP2, CTSD, CTSF, CYFIP2, DCXR, DDB2, DDIT3, DDIT4, DEF6, DGKA, DNTTIP2, DRAM1, EI24, EPHA2, EPHX1, EPS8L2, ERCC5, F2R, FAM162A, FAS, FBXW7, FDXR, FGF13, FOS, FOXO3, FUCA1, GADD45A, GLS2, GM2A, GPX2, HBEGF, HDAC3, HEXIM1, HINT1, HMOX1, HRAS, HSPA4L, IER3, IER5, IL1A, INHBB, IP6K2, IRAG2, IRAK1, ISCU, ITGB4, JAG2, JUN, KIF13B, KLF4, KLK8, KRT17, LDHB, LIF, MAPKAPK3, MDM2, MKNK2, MXD1, MXD4, NDRG1, NHLH2, NINJ1, NOL8, NOTCH1, NUDT15, NUPR1, OSGIN1, PCNA, PDGFA, PERP, PHLDA3, PIDD1, PITPNC1, PLK2, PLK3, PLXNB2, PMM1, POLH, POM121, PPM1D, PPP1R15A, PRKAB1, PRMT2, PROCR, PTPN14, PTPRE, RAB40C, RAD51C, RAD9A, RALGDS, RAP2B, RB1, RCHY1, RETSAT, RGS16, RHBDF2, RNF19B, RPL18, RPS12, RPS27L, RRAD, RRP8, RXRA, S100A10, S100A4, SAT1, SDC1, SEC61A1, SERPINB5, SERTAD3, SESN1, SFN, SLC19A2, SLC35D1, SLC3A2, SLC7A11, SOCS1, SP1, SPHK1, ST14, STEAP3, STOM, TAP1, TAX1BP3, TCHH, TCN2, TGFA, TGFB1, TM4SF1, TM7SF3, TNFSF9, TNNI1, TOB1, TP53, TP63, TPD52L1, TPRKB, TRAF4, TRAFD1, TRIAP1, TRIB3, TSC22D1, TSPYL2, TXNIP, UPP1, VAMP8, VDR, VWA5A, WRAP73, WWP1, XPC, ZBTB16, ZFP36L1, ZMAT3, ZNF365
Column: aba3231_Table_S3.xlsx-HALLMARK_P53_PATHWAY-GENE_SYMBOL
Caption: aba3231_Table_S3.xlsx

Genes (159): ADD1, AIFM3, ANKH, ANXA1, APP, ATF3, AVPR1A, BAX, BCAP31, BCL10, BCL2L1, BCL2L10, BCL2L11, BCL2L2, BGN, BID, BIK, BIRC3, BMF, BMP2, BNIP3L, BRCA1, BTG2, BTG3, CASP1, CASP2, CASP3, CASP4, CASP6, CASP7, CASP8, CASP9, CAV1, CCNA1, CCND1, CCND2, CD14, CD2, CD38, CD44, CD69, CDC25B, CDK2, CDKN1A, CDKN1B, CFLAR, CLU, CREBBP, CTH, CTNNB1, CYLD, DAP, DAP3, DCN, DDIT3, DFFA, DIABLO, DNAJA1, DNAJC3, DNM1L, DPYD, EBP, EGR3, EMP1, ENO2, ERBB2, ERBB3, EREG, ETF1, F2, F2R, FAS, FASLG, FDXR, FEZ1, GADD45A, GADD45B, GCH1, GNA15, GPX1, GPX3, GPX4, GSN, GSR, GSTM1, GUCY2D, HGF, HMGB2, HMOX1, HSPB1, IER3, IFITM3, IFNB1, IFNGR1, IGF2R, IGFBP6, IL18, IL1A, IL1B, IL6, IRF1, ISG20, JUN, KRT18, LEF1, LGALS3, LMNA, LUM, MADD, MCL1, MGMT, MMP2, NEDD9, NEFH, PAK1, PDCD4, PDGFRB, PEA15, PLAT, PLCB2, PLPPR4, PMAIP1, PPP2R5B, PPP3R1, PPT1, PRF1, PSEN1, PSEN2, PTK2, RARA, RELA, RETSAT, RHOB, RHOT2, RNASEL, ROCK1, SAT1, SATB1, SC5D, SLC20A1, SMAD7, SOD1, SOD2, SPTAN1, SQSTM1, TAP1, TGFB2, TGFBR3, TIMP1, TIMP3, TNF, TNFRSF12A, TNFSF10, TOP2A, TSPO, TXNIP, VDAC2, WEE1, XIAP
Column: aba3231_Table_S3.xlsx-HALLMARK_APOPTOSIS-GENE_SYMBOL
Caption: aba3231_Table_S3.xlsx

Genes (189): ABL1, AMD1, ARID4A, ATF5, ATRX, AURKA, AURKB, BARD1, BCL3, BIRC5, BRCA2, BUB1, BUB3, CASP8AP2, CBX1, CCNA2, CCNB2, CCND1, CCNF, CCNT1, CDC20, CDC25A, CDC25B, CDC27, CDC45, CDC6, CDC7, CDK1, CDK4, CDKN1B, CDKN2C, CDKN3, CENPA, CENPE, CENPF, CHAF1A, CHEK1, CHMP1A, CKS1B, CKS2, CTCF, CUL1, CUL3, CUL4A, CUL5, DBF4, DDX39A, DKC1, DMD, DR1, DTYMK, E2F1, E2F2, E2F3, E2F4, EFNA5, EGF, ESPL1, EWSR1, EXO1, EZH2, FANCC, FBXO5, FOXN3, G3BP1, GINS2, GSPT1, HIF1A, HMGA1, HMGB3, HMGN2, HMMR, HNRNPD, HNRNPU, HOXC10, HSPA8, HUS1, ILF3, INCENP, KATNA1, KIF11, KIF15, KIF20B, KIF22, KIF23, KIF2C, KIF4A, KIF5B, KMT5A, KPNA2, KPNB1, LBR, LIG3, LMNB1, MAD2L1, MAPK14, MARCKS, MCM2, MCM3, MCM5, MCM6, MEIS1, MEIS2, MKI67, MNAT1, MT2A, MTF2, MYBL2, MYC, NASP, NDC80, NEK2, NOLC1, NOTCH2, NUCLEOLIN, NUMA1, NUP50, NUP98, NUSAP1, ODC1, ODF2, ORC5, ORC6, PAFAH1B1, PBK, PDS5B, PLK1, PLK4, PML, POLA2, POLE, POLQ, PRC1, PRIM2, PRMT5, PRP4K, PTTG1, PURA, RACGAP1, RAD21, RAD23B, RAD54L, RASAL2, RBL1, RBM14, RPA2, RPS6KA5, SAP30, SFPQ, SLC12A2, SLC38A1, SLC7A1, SLC7A5, SMAD3, SMARCC1, SMC1A, SMC2, SMC4, SNRPD1, SQLE, SRSF1, SRSF10, SRSF2, SS18, STAG1, STIL, STMN1, SUV39H1, SYNCRIP, TACC3, TFDP1, TGFB1, TLE3, TMPO, TNPO2, TOP1, TOP2A, TPX2, TRA2B, TRAIP, TROAP, TTK, UBE2C, UBE2S, UCK2, UPF1, WRN, XPO1, YTHDC1
Column: aba3231_Table_S3.xlsx-HALLMARK_G2M_CHECKPOINT-GENE_SYMBOL
Caption: aba3231_Table_S3.xlsx

Paper: PMC7314530
